Paper: PMC11045710
Gene lists read by software from the paper's tables and supplementary files (Rummagene). Names were converted to human gene symbols, whatever the organism studied; row order is not kept.

Column: 12672_2024_991_MOESM1_ESM.xlsx-Table_1-Supplemantary_Table_1_Lymphoma-related_571_gene_list
Genes (113): ABL1, ACVR1, AGO2, AKT1, AKT2, AKT3, ALK, ALOX12B, AMER1, ANKRD11, APC, AR, ARAF, ARID1A, ARID1B, ARID2, ARID5B, ASXL1, ASXL2, ATM, ATR, ATRX, AURKA, AURKB, AXIN1, AXIN2, AXL, B2M, BABAM1, BAP1, BARD1, BBC3, BCL10, BCL2, BCL2L1, BCL2L11, BCL6, BCOR, BIRC3, BLM, BMPR1A, BRAF, BRCA1, BRCA2, BRD4, BRIP1, BTK, CALR, CARD11, CARM1, CASP8, CBFB, CBL, CCND1, CCND2, CCND3, CCNE1, CD274, CD276, CD79A, CD79B, CDC42, CDC73, CDH1, CDK12, CDK4, CDK6, CDK8, CDKN1A, CDKN1B, CDKN2B, CDKN2C, CEBPA, CENPA, CHEK1, CHEK2, CIC, CREBBP, CRKL, CRLF2, CSDE1, CSF1R, CSF3R, CTCF, CTLA4, CTNNB1, CUL3, CXCR4, CYLD, CYSLTR2, DAXX, DCUN1D1, DDR2, DICER1, DIS3, DNAJB1, DNMT1, DNMT3A, DNMT3B, DOT1L, DROSHA, DUSP4, E2F3, EED, EGFL7, EGFR, EIF1AX, EIF4A2, EIF4E, ELF3, EP300, EPAS1, ZNF608

Column: 12672_2024_991_MOESM1_ESM.xlsx-Table_1-Unnamed_1
Genes (114): ABRAXAS1, CCNQ, EPCAM, EPHA3, EPHA5, EPHA7, EPHB1, ERBB2, ERBB3, ERBB4, ERCC2, ERCC3, ERCC4, ERCC5, ERF, ERG, ERRFI1, ESR1, ETV1, ETV6, EZH1, EZH2, FANCA, FANCC, FAT1, FBXW7, FGF19, FGF3, FGF4, FGFR1, FGFR2, FGFR3, FGFR4, FH, FLCN, FLT1, FLT3, FLT4, FOXA1, FOXL2, FOXO1, FOXP1, FUBP1, FYN, GATA1, GATA2, GATA3, GLI1, GNA11, GNAQ, GNAS, GPS2, GREM1, GRIN2A, GSK3B, H1-2, H2BC5, H3-3A, H3-3B, H3-4, H3-5, H3C1, H3C10, H3C11, H3C12, H3C13, H3C14, H3C2, H3C3, H3C4, H3C6, H3C7, H3C8, HGF, HLA-A, HLA-B, HNF1A, HOXB13, HRAS, ICOSLG, ID3, IDH1, IDH2, IFNGR1, IGF1, IGF1R, IGF2, IKBKE, IKZF1, IL10, IL7R, INHA, INHBA, INPP4A, INPP4B, INPPL1, INSR, IRF4, IRS1, IRS2, JAK1, JAK2, JAK3, JUN, KDM5A, KDM5C, KDM6A, KDR, KEAP1, KIT, KLF4, KMT2A, KMT2B, TENT5C

Column: 12672_2024_991_MOESM1_ESM.xlsx-Table_1-Unnamed_2
Genes (114): KMT2C, KMT2D, KNSTRN, KRAS, LATS1, LATS2, LMO1, LYN, MALT1, MAP2K1, MAP2K2, MAP2K4, MAP3K1, MAP3K13, MAP3K14, MAPK1, MAPK3, MAPKAP1, MAX, MCL1, MDC1, MDM2, MDM4, MED12, MEF2B, MEN1, MET, MGA, MITF, MLH1, MPL, MRE11, MSH2, MSH3, MSH6, MSI1, MSI2, MST1, MST1R, MTOR, MUTYH, MYC, MYCL, MYCN, MYD88, MYOD1, NBN, NCOA3, NCOR1, NEGR1, NF1, NF2, NFE2L2, NFKBIA, NKX2-1, NKX3-1, NOTCH1, NOTCH2, NOTCH3, NOTCH4, NPM1, NRAS, NSD1, NTHL1, NTRK1, NTRK2, NTRK3, NUF2, NUP93, PAK1, PAK5, PALB2, PARP1, PAX5, PBRM1, PDCD1, PDCD1LG2, PDGFRA, PDGFRB, PDPK1, PGR, PHOX2B, PIK3C2G, PIK3C3, PIK3CA, PIK3CB, PIK3CD, PIK3CG, PIK3R1, PIK3R2, PIK3R3, PIM1, PLCG2, PLK2, PMAIP1, PMS1, PMS2, PNRC1, POLD1, POLE, PPARG, PPM1D, PPP2R1A, PPP4R2, PPP6C, PRDM1, PRDM14, PREX2, PRKAR1A, PRKCI, PRKD1, PRKN, PTCH1, PTEN

Column: 12672_2024_991_MOESM1_ESM.xlsx-Table_1-Unnamed_3
Genes (114): COP1, ELOC, KMT5A, PTP4A1, PTPN11, PTPRD, PTPRS, PTPRT, RAB35, RAC1, RAC2, RAD21, RAD50, RAD51, RAD51B, RAD51C, RAD51D, RAD52, RAD54L, RAF1, RARA, RASA1, RB1, RBM10, RECQL, RECQL4, REL, RET, RHEB, RHOA, RICTOR, RIT1, RNF43, ROS1, RPS6KA4, RPS6KB2, RPTOR, RRAGC, RRAS, RRAS2, RTEL1, RUNX1, RXRA, RYBP, SDHA, SDHAF2, SDHB, SDHC, SDHD, SESN1, SESN2, SESN3, SETD2, SF3B1, SH2B3, SH2D1A, SHOC2, SHQ1, SLX4, SMAD2, SMAD3, SMAD4, SMARCA4, SMARCB1, SMARCD1, SMO, SMYD3, SOCS1, SOS1, SOX17, SOX2, SOX9, SPEN, SPOP, SPRED1, SRC, SRSF2, STAG2, STAT3, STAT5A, STAT5B, STK11, STK40, SUFU, SUZ12, SYK, TAP1, TAP2, TBX3, TCF3, TCF7L2, TEK, TERT, TET1, TET2, TGFBR1, TGFBR2, TMEM127, TMPRSS2, TNFAIP3, TNFRSF14, TOP1, TP53, TP53BP1, TP63, TRAF2, TRAF7, TSC1, TSC2, TSHR, U2AF1, UPF1, VEGFA, WHR1

Column: 12672_2024_991_MOESM1_ESM.xlsx-Table_1-Unnamed_4
Genes (113): ACTB, ACVR1B, ARFRP1, BCL2L2, BCLAF1, BCORL1, BTG1, BTG2, CD22, CD36, CD58, CD70, CDKN2A, CHD2, CIITA, CTNNA1, CUL4A, CYP17A1, DDR1, DDX3X, DTX1, DUSP2, EBF1, EGR2, EMSY, EPHB4, FANCG, FANCL, FAS, FGF10, FGF12, FGF14, FGF23, FGF6, GABRA6, GATA4, GATA6, GID4, GNA13, GRM3, H1-4, H2AC21, HDAC1, HSD3B1, IGLL5, IKBKB, IRF2, IRF8, ITPKB, KEL, KIR2DL1, KLHL6, KRT20, LRRN3, LTK, MAF, MAPK7, MERTK, MKNK1, MPEG1, MTAP, MYCL, MYOM2, NCOR2, NFKBIE, NRXN3, NSD2, NSD3, NT5C2, P2RY8, PARP2, PARP3, PCLO, PDK1, PIK3C2B, POSTN, POT1, PPP2R2A, PTPN6, PTPRO, QKI, RAG1, RAG2, RIPK1, ROBO2, SAMHD1, SGK1, SIN3A, SLITRK3, SNCAIP, STAT6, TBL1XR1, TGM7, TIPARP, TLDC2, TMSB4X, TYK2, TYRO3, UBE2A, VHL, VTCN1, WT1, WWTR1, XIAP, XPO1, XRCC2, YAP1, YES1, ZFHX3, ZFP36L1, ZMYM3, ZNF217, ZNF703
